Paper: PMC6689010 (part 1 of 3)
Gene lists read by software from the paper's tables and supplementary files (Rummagene). Names were converted to human gene symbols, whatever the organism studied; row order is not kept.

Column: 41467_2019_11551_MOESM6_ESM.xlsx-a-Unnamed_1; 41467_2019_11551_MOESM6_ESM.xlsx-c-Unnamed_1; 41467_2019_11551_MOESM6_ESM.xlsx-e-Unnamed_1
Caption: of any SMAD (i.e., considering SMAD1/2/3/4; full list of SMADs targets in Supplementary Data **3d**)  Supplementary Data 3
Genes (673): NMNAT2, PAPSS1, DCHS1, PABPC5, COL9A2, ADGRA2, UTP4, AKR1C2, LDLRAD2, FAT4, NEMP2, PCOLCE2, MFAP2, PDE5A, CHST14, GYPE, ENC1, IMPA2, XRCC4, TMEM98, APCDD1L, ASPN, PSMB2, MYRIP, WDR33, TIMP2, TNXB, PDGFD, KIF13B, CYGB, CAVIN1, PTCHD4, NPAS3, EPB41L1, SFRP4, KCNK17, APBB2, C9orf72, C1QTNF2, FRMD4B, CLIP3, CENPP, LTBP3, ATP8B2, FAM180B, PRRX2, STK32A, FZD3, TARDBP, FMOD, ANO1, OAT, ZBTB7C, CALHM5, SUMF1, KIAA1755, SDC3, LTBP4, COL4A4, GSTM5, PTPN9, C8orf34, CHD3, SERPINF1, PTPRN2, MATCAP2, MATN2, SCD5, GTF2IRD1, RBMS3, FBLN7, HAAO, GSN, ANXA4, COL1A2, EDA2R, CA5B, NTM, ECM1, CBR3, SESN3, SLC17A5, ITIH5, GPM6A, GLIS3, CMKLR1, EPHB3, COL14A1, PLXDC1, CYP27A1, CRACD, FMO1, VILL, CHSY3, DACT3, IRX4, RAB31, PODNL1, CCDC89, GOLM2, SCN4B, RBM43, COL4A3, POGLUT3, TBC1D8B, F2RL1, EPHA3, MEX3D, PTPN13, CPE, LPAR4, INMT, COL1A1, CD302, AK5, SOX8, GULP1, MFAP5, FOXP2, CYB5D2, TMEM35A, LRRC4C, TARS3, LOXL2, SERPINE2, THEM5, SLFN13, BICC1, TBX1, WAC, C1QTNF4, GALNT11, TARS1, TPPP3, LEPR, ATP10A, QPCT, FAM107B, FREM1, PLXDC2, BOC, GPC6, GLI1, DENND6B, PINLYP, PNMA2, NCAM2, CNIH3, PLS3, MAB21L1, NRXN2, NEK11, COL5A1, CDK6, DUOXA1, MORC4, ESR1, EFS, DDR2, NKAPL, PRR15, SPECC1, EPHB2, CILP, KDELR3, NIPSNAP3B, CDH11, IGSF10, PELI2, ANKS1B, TMEM231, ELN, KDM1A, PABPC4L, FBN1, MRAP2, MAPK10, GCOM1, C3orf70, PHACTR1, ITGB5, MYO1D, TPST1, SLC16A4, THY1, DPYSL3, GRIN2C, FAP, ATP2A3, CTSK, RASL11B, HS3ST3B1, EBF3, LASP1, MARVELD1, CTTNBP2, TENT5A, GPR161, IFT56, MEOX2, ART4, SUGT1, HNMT, TSPAN8, NFIX, GNB1, PIF1, FIBIN, STARD5, ABI3BP, SNCAIP, RTL3, PLSCR4, COL22A1, PLEKHG4, GTF3C3, ROBO1, FMNL3, STK32B, SH3BGRL, PLXNB3, MR1, CDK5RAP2, SYT17, ACSS3, FBLN2, RUSC1, MOXD1, TNNC2, SH3PXD2B, MTMR11, HECA, DCN, MGME1, TMOD1, SLIT3, SLC2A10, TRAF5, MMP14, SVEP1, COLGALT2, COL3A1, ITGBL1, SEZ6L, TENM4, SSC5D, FXYD6, EEIG2, MYO1E, TPBG, F2R, GDF6, AEBP1, ARB2A, BMP6, LSP1, RIMS4, S100A4, UNC5C, SERTAD4, TGFB3, SEPTIN6, ISLR, SCRG1, GPR68, CDC50B, CD44, RFTN2, CDH19, HIP1R, ARHGAP6, ZDHHC1, SPRED2, RECK, DNM1, KCNS3, BMP4, PHF19, PRUNE2, LINGO1, PCDHGC4, PPP4R2, EXT2, DCLRE1B, AMIGO2, PDZD4, CNTN4, RNF112, MINDY3, ZNF396, FYN, ABCA5, OSBPL10, CERCAM, LOXL3, MFAP4, EXOC3L4, CTXN1, TOP6BL, FGL2, PLA2R1, ACHE, HAUS7, COMP, PCDHB12, ELOVL4, SLC66A2, CD9, CAPN5, PITPNM3, CRISPLD1, KCNA6, LDOC1, CHRDL1, SLC6A9, MS4A2, FUT4, SPRY2, ECRG4, REM1, PCDHGC3, ATP10D, LEFTY2, COL24A1, CCDC24, UBN1, FRZB, CREB3L2, ATL1, ADGRA3, CABLES1, PI16, CTSO, PPP1R36, BMP8B, CFAP300, GLI2, MMP16, KCND1, DAP, MN1, IGFBP7, CCDC80, SAYSD1, CDCA2, LOX, CYTH3, OMD, IFRD2, DIO2, PALM, TRPS1, KLHL4, LPAR1, ECM2, KIRREL1, PCYOX1L, ENPP2, CORO2B, KCNN3, ANGPT1, PTPRA, CRABP2, BTBD19, F2RL2, MXRA5, COL8A2, LHFPL6, EVC, THBS4, POC5, PCNX2, LUM, LTBP2, CLDN11, SLC16A2, MAGEH1, LRRC4B, AFAP1, PNMA8B, OLFML3, LAMP5, PCDHB7, RGS17, RAB36, FUT8, ALDH1A2, FGD5, TRABD2B, FBLN1, SHISA2, GALNT10, FNDC1, NT5E, PRCP, AFAP1L2, CBLB, LRRC17, OGN, MRC2, GNG2, PAPLN, ARHGAP22, RARS2, AGRN, NHLRC4, TMEM108, CHODL, DUOX2, SULF1, SV2A, XG, SPON2, RERG, DZIP1, PRSS35, WNT10B, NAGLU, SCUBE2, CHRD, HSD11B2, TMEM119, SLIT2, AMOT, HMCN1, CYBRD1, PTCH2, PPFIBP1, SETBP1, SOD3, CD34, PRICKLE2, FANCL, MDK, SEPTIN2, IFT52, CCNG2, PDIA5, SCG5, ABCC5, PAK1, SMIM14, NRK, ZNF521, EHD2, FN1, TANC2, GAP43, MGP, GOLM1, ASAP2, CPEB1, CPXM2, ZC3H14, DCLK1, COL4A1, COL8A1, TRO, BST1, RTL5, ARHGEF40, TREX2, SCG2, BEND7, DAPK1, RANBP3L, FCER1A, TCF21, SPARC, ACVR1, CHST6, COL12A1, ZNF423, CCDC125, ZNF365, ZFP90, DFFA, UCMA, TCEAL7, SEPTIN11, SPTBN2, SPATA18, EFEMP2, CACHD1, PODN, DSEL, PRCD, FSCN1, CLEC11A, MYH10, NGEF, AZIN2, FLRT2, DOCK3, VCAN, SCARA3, ELAPOR2, PCDHB10, EGLN1, CUL4B, NOTCH2, TDRP, CYP19A1, ALDH18A1, DPT, HMGCLL1, MAML3, ARSJ, IGFBP6, SARDH, AKR1C3, STON2, SFXN3, SOSTDC1, FOXL1, AMD1, PTPRR, ITPRIPL2, EPB41L2, COL4A5, IL33, COL16A1, EIF4A2, SMCO3, HENMT1, SDC2, COLEC11, SMOC2, OXER1, SPIN4, HEYL, PLEKHH2, TNMD, GLIPR2, ANTXR1, OAF, CCN2, PCSK5, KLHL29, COL15A1, CPT1C, STS, NYNRIN, CMTM3, TP63, GPR153, NCS1, NUP88, EMILIN3, PRKD1, EIF4EBP2, PODXL2, ZNF618, TIAM1, GPX8, COL6A1, MAP3K4, PTGS1, WBP2, ESM1, TOM1, PCDHGA11, PDXK, SLC24A3, GPX3, PDE4D, DUOX1, KHDC1, SGCE, RABGGTB, LYPD1, PLAT, SLC1A7, LIMA1, GDNF, THBS3, PTHLH, NOTCH3, PXDN, CTHRC1, MXRA8, NPY1R, CCL28, ENTPD1, LOXL1, SDCCAG8, RFX5, HHIPL1, PLD4, ANKRD65, ENTPD3, PLAC9, ADGRG2, HSD17B4, USO1, PLA2G4A, GAL3ST4, FCHSD1, GDPD5, COL5A2, CHRNA3, POSTN, RIC3, GOLGA5, ATP1B4, TCEAL5, SNTB1, SLC66A3, LETMD1, PSMD11, PENK, MEOX1, DTNA, BGN, SH3BP5, PCOLCE, SYTL2, MMP2, TSHZ3, AKR1C1, COL4A2, OLFML1, CYTL1, SYP, PLCXD3, CDH6, CACNB4, EBF1, UCHL1, AOC3, ANXA1, TBX18, CNPY4, GJC2, PCDHGA1, LMX1B, C1QTNF7, EBF2, HAPLN1, IL16, NAALADL2, PPP6C, EIF2AK4, ACSS2, HMCN2, CUL1, BNIP3L, TMSB15B, ALDH1A1, RINT1, COL6A2, TCF7L1, BNC2, PTN, FBXO17, SLC35G1, MAML2, HMGN5, RGL1, NRDC, PCDHGC5, LMO3, LLGL1, ID2, CEP126, SUSD2, TGFBI, ANGPTL5, ZNF302, PAMR1, ITPR1, MYO16, SLC19A1

Column: 41467_2019_11551_MOESM6_ESM.xlsx-b-Genes_in_hECM-network_annotated_in_Gene_Ontology_Cellular_Component_database_as_extracellular_region_237_genes
Caption: of any SMAD (i.e., considering SMAD1/2/3/4; full list of SMADs targets in Supplementary Data **3d**)  Supplementary Data 3
Genes (235): LTBP2, SH3BGRL, CRISPLD1, COL4A3, PSMD11, TIMP2, PCOLCE2, DPYSL3, LSP1, ANO1, THBS4, SLIT3, MXRA8, COL24A1, CPXM2, VCAN, RECK, PXDN, OAF, LINGO1, FMOD, LOXL1, AGRN, HNMT, IGFBP7, CTSK, MMP28, LEFTY2, MYO1E, FGL2, ISLR, TNXB, GPX3, NTM, CTHRC1, COL1A2, BEND7, ECM1, CAPN5, KIRREL1, MOXD1, LTBP3, HAPLN1, CYTL1, CALHM5, FBLN2, LOXL2, SSC5D, PTPRR, MFAP4, LOXL3, LTBP4, WNT10B, BMP8B, CCN2, PTN, COMP, MXRA5, AEBP1, CD44, LYPD1, SFRP4, MFAP2, COL8A2, ANXA4, ALDH1A1, NAGLU, LOX, CDK5RAP2, COL16A1, LRRC4C, EFEMP2, COL4A2, COL4A4, PCSK5, PLA2R1, SEPTIN11, PRCP, GNG2, COL4A1, SLIT2, FBLN1, LASP1, PLAT, CHRDL1, PLXDC2, PCDHGC5, UCHL1, IL16, PLSCR4, BGN, DUOX2, COL6A2, NT5E, NOTCH3, CRABP2, ANXA1, COL6A1, S100A4, GOLM1, FUT8, CD9, EPB41L2, GDNF, ANGPT1, CHRD, DCN, MMP14, ENTPD1, QPCT, POSTN, BMP6, CD34, TGFB3, PDXK, CILP, AKR1C1, SCUBE2, GAL3ST4, CYBRD1, SOD3, GLIPR2, SERPINE2, PRCD, AKR1C3, FBLN7, PDGFD, HMCN1, ABI3BP, NOTCH2, PTPN13, COL12A1, GSN, FRZB, NBL1, PCYOX1L, F2RL2, COL5A2, SCRG1, COL8A1, IGFBP6, TOM1, CDH11, DDR2, CHST14, IGSF10, MGP, COL5A1, MMP2, THY1, F2R, OLFML3, CLEC11A, THBS3, TSPAN8, IL33, COL15A1, ACHE, COL4A5, TPPP3, FRMD4B, GNB1, CPE, EHD2, PTPRA, COL1A1, COL14A1, OMD, BMP4, FAP, MTMR11, PCOLCE, PCDHGC3, LRRC17, SPARC, SOSTDC1, EPHB2, COL9A2, EPHB3, GDF6, EMILIN3, MYO1D, BST1, GDF10, SCG2, ITGB5, CDH6, SPTBN2, CTSO, LUM, OGN, COLEC11, COL3A1, SERPINF1, SPON2, CLDN11, SUSD2, TARS1, FLRT2, PI16, FN1, CUL4B, MDK, PODN, ZDHHC1, PTGS1, ANTXR1, DPT, EXT2, PTHLH, ART4, TGFBI, COL22A1, FAT4, ECM2, DNM1, ASPN, MFAP5, CNTN4, PENK, FBN1, NCS1, GPM6A, TRABD2B, SOD2, FSCN1, MATN2, PSMB2, ENPP2, CBR3, SULF1, CCL28, HAAO, ELN, MYH10

Column: 41467_2019_11551_MOESM6_ESM.xlsx-c-Unnamed_0; 41467_2019_11551_MOESM6_ESM.xlsx-d-SMAD_targets_in_hECM-network
Caption: of any SMAD (i.e., considering SMAD1/2/3/4; full list of SMADs targets in Supplementary Data **3d**)  Supplementary Data 3
Genes (675): PPFIBP1, EFEMP2, KCNN3, FCHSD1, ELAPOR2, PNMA8B, DNM1, OSBPL10, TNMD, SERPINF1, CD34, CEP126, PALM, NPY1R, HSD11B2, UTP4, CYB5D2, CHST14, ENPP2, USO1, TSPAN8, SDCCAG8, RNF112, CHST6, CTSK, SH3PXD2B, PENK, FUT4, ISLR, ADGRA2, SERTAD4, FNDC1, ADGRG2, ATL1, KDM1A, COLGALT2, SFXN3, ALDH1A1, LEFTY2, EPB41L1, LYPD1, ITGBL1, BST1, LPAR1, PLEKHG4, AGRN, PHACTR1, PXDN, LRRC4B, SPIN4, GPR68, ZNF618, HEYL, CD302, CHSY3, LOXL1, GYPE, ATP8B2, REM1, COL4A4, ITPRIPL2, SPTBN2, ACSS2, PLA2R1, ANKS1B, MAML3, TPPP3, PTCH2, GPR161, SOD3, LOXL2, COL4A1, HMGCLL1, PINLYP, UNC5C, GPX8, UCMA, PCDHGC5, MYO16, MARVELD1, DAP, GALNT10, HENMT1, FBLN2, PIF1, LAMP5, BMP8B, CUL4B, GOLGA5, ALDH1A2, SH3BGRL, RGS17, PI16, TCF21, XG, PCOLCE2, PCDHGC3, PRCD, PCNX2, CENPP, PLEKHH2, GALNT11, HMCN2, ABCC5, GDNF, LRRC4C, SERPINE2, QPCT, TARS3, ASAP2, POSTN, RABGGTB, CAPN5, ADGRA3, SEPTIN6, EDA2R, PLXDC1, EEIG2, EIF4EBP2, ENTPD1, TBX1, DAPK1, ARHGEF40, TDRP, NUP88, CYBRD1, CCDC89, RBM43, PSMD11, FGD5, DOCK3, LPAR4, SLC16A4, THBS4, MMP2, SAYSD1, TCF7L1, FXYD6, LMO3, COL1A2, LTBP2, MYO1D, NIPSNAP3B, SPRED2, ZBTB7C, BMP4, LEPR, BNIP3L, EHD2, MTMR11, CDH11, SPECC1, WDR33, SLC35G1, XRCC4, ENC1, ATP10A, PHF19, CDCA2, MDK, CHD3, SDC2, NTM, ARB2A, FRMD4B, DENND6B, SMCO3, MATCAP2, GLIPR2, SLC24A3, GNB1, ITGB5, PLD4, TMEM108, EPHA3, ITPR1, COL6A2, EBF2, AFAP1L2, TANC2, RIMS4, CUL1, KCNK17, DUOXA1, STK32B, DPT, MMP16, CDH6, CPEB1, FAM107B, SOX8, STS, LSP1, DCLRE1B, S100A4, SVEP1, MYRIP, CLDN11, THBS3, C3orf70, TENT5A, PCDHGC4, SPATA18, MGME1, COL15A1, BNC2, PSMB2, ZC3H14, GPX3, CBLB, CAVIN1, PDZD4, AEBP1, PTPRR, CABLES1, CBR3, PPP6C, PTHLH, COL1A1, CCDC125, ARHGAP22, C1QTNF2, RINT1, SCG5, COL4A3, OAT, NCS1, HS3ST3B1, CNIH3, PPP4R2, PRICKLE2, GPM6A, CNPY4, KCNA6, COL16A1, WBP2, ACHE, PDGFD, COL4A5, GSN, AOC3, SSC5D, ROBO1, MFAP5, AMIGO2, GSTM5, ESM1, PDXK, EFS, OLFML1, SYP, PODNL1, PCDHGA1, NOTCH3, COL5A2, PCDHB7, TCEAL7, GPR153, CALHM5, SCN4B, EVC, GJC2, C1QTNF4, SMIM14, FOXL1, CDH19, EPB41L2, WAC, ZFP90, GDPD5, PABPC4L, LETMD1, GTF2IRD1, GLI2, SPRY2, CPT1C, SARDH, HAUS7, MXRA5, RBMS3, COMP, MINDY3, NPAS3, IFRD2, FBLN7, PLAC9, PLS3, PCDHB12, LTBP4, CNTN4, PCDHGA11, MXRA8, ART4, EXOC3L4, COL22A1, EXT2, NYNRIN, GOLM2, DFFA, MYO1E, DUOX2, ELOVL4, TOP6BL, CHRD, CCN2, NAALADL2, FLRT2, OMD, TBC1D8B, OLFML3, APBB2, RTL5, NHLRC4, CD44, PRCP, IL33, IFT52, ANGPTL5, APCDD1L, PLCXD3, DCN, DTNA, MN1, TPST1, TGFB3, KHDC1, SV2A, F2RL1, TOM1, SEZ6L, COL24A1, FBLN1, ATP1B4, INMT, RUSC1, PAPSS1, GOLM1, IGFBP7, FAT4, SEPTIN11, BOC, TARS1, FOXP2, THY1, KIRREL1, ARSJ, CILP, POC5, ACSS3, IGSF10, HECA, TMEM231, IFT56, PLXDC2, CCDC80, PITPNM3, DDR2, FSCN1, PDIA5, BEND7, GLI1, EIF2AK4, FCER1A, KCND1, CYTH3, HMGN5, PAMR1, SETBP1, DCHS1, ECRG4, PNMA2, GDF10, ATP2A3, MEX3D, TPBG, HNMT, SYTL2, MRAP2, DSEL, LUM, F2R, PLAT, ZNF365, CDK6, PPP1R36, CFAP300, SLC17A5, FBXO17, STARD5, COL8A1, PABPC5, PRRX2, EBF3, CORO2B, LDLRAD2, NRDC, ZNF396, LASP1, PRKD1, MFAP2, COL5A1, SLIT3, HHIPL1, MS4A2, MAML2, MAP3K4, SLC2A10, CREB3L2, SLC66A2, TMEM98, GULP1, TIAM1, COL8A2, RARS2, WNT10B, NBL1, PDE4D, SULF1, TCEAL5, TMEM119, CPXM2, COL6A1, RFX5, CRABP2, ELN, IMPA2, EGLN1, COL12A1, POGLUT3, KIAA1755, IRX4, PRUNE2, MRC2, EBF1, PTN, SLC1A7, PTPN13, SLIT2, TMSB15B, CDK5RAP2, RTL3, PTPN9, COL14A1, PODXL2, FANCL, FMNL3, EPHB2, MAB21L1, CTHRC1, GRIN2C, HIP1R, MOXD1, F2RL2, KLHL4, MGP, ITIH5, SUMF1, PLXNB3, ESR1, DPYSL3, PLSCR4, PTPRN2, GAP43, NOTCH2, TRO, PCSK5, RERG, GAL3ST4, CACHD1, SOD2, MYH10, NEK11, DZIP1, CYGB, KCNS3, SLC6A9, TP63, SLC16A2, HAPLN1, PAPLN, LRRC17, BICC1, ARHGAP6, ABCA5, LOXL3, FRZB, DIO2, TREX2, MMP28, FAM180B, CYTL1, FZD3, PELI2, CYP19A1, NEMP2, SLC19A1, GLIS3, NAGLU, HSD17B4, LIMA1, ACVR1, EMILIN3, AKR1C3, CHRNA3, MORC4, FUT8, IGFBP6, CLEC11A, PLA2G4A, MAPK10, PDE5A, SYT17, ANXA4, STON2, TMEM35A, RASL11B, GTF3C3, GCOM1, SNTB1, GNG2, SCG2, RAB31, NRXN2, VILL, CD9, EPHB3, C1QTNF7, GDF6, SUSD2, TRAF5, UCHL1, ANXA1, LOX, TENM4, TRABD2B, TSHZ3, STK32A, DUOX1, CTSO, TMOD1, CRISPLD1, MEOX2, SGCE, SPON2, SMOC2, MR1, FMOD, ANGPT1, RGL1, CHRDL1, ZNF302, PCYOX1L, COL9A2, OAF, FREM1, EIF4A2, AMD1, CYP27A1, COL3A1, C8orf34, PODN, SFRP4, RFTN2, CPE, NFIX, NCAM2, SCUBE2, SOSTDC1, MMP14, MFAP4, ANKRD65, RAB36, OXER1, SH3BP5, ECM1, PRSS35, RANBP3L, CCL28, LLGL1, AKR1C2, ZNF423, ECM2, RIC3, TRPS1, KLHL29, PRR15, DCLK1, MATN2, KDELR3, SCD5, TGFBI, CA5B, IL16, ABI3BP, NRK, VCAN, NMNAT2, SDC3, AMOT, LHFPL6, FAP, SCRG1, AFAP1, SNCAIP, NT5E, MEOX1, ASPN, ANO1, CCNG2, AK5, MAGEH1, ALDH18A1, PTGS1, C9orf72, ENTPD3, CDC50B, TIMP2, SUGT1, FBN1, DACT3, THEM5, CMTM3, CTTNBP2, OGN, CACNB4, SCARA3, SHISA2, SLC66A3, COL4A2, PCDHB10, BTBD19, ZNF521, CLIP3, AKR1C1, FGL2, KIF13B, UBN1, TARDBP, ZDHHC1, LTBP3, TBX18, RECK, HMCN1, BMP6, CMKLR1, LMX1B, CHODL, SESN3, FMO1, NGEF, SLFN13, LINGO1, PCOLCE, PAK1, ATP10D, PTPRA, COLEC11, ID2, HAAO, FN1, ANTXR1, NKAPL, LDOC1, FYN, FIBIN, TNNC2, BGN, TNXB, CERCAM, GPC6, CTXN1, CCDC24, SPARC, PTCHD4, CRACD

Column: 41467_2019_11551_MOESM6_ESM.xlsx-d-Full_list_of_SMAD_targets_retreived_from_ChEA_TF_curated_database
Caption: of any SMAD (i.e., considering SMAD1/2/3/4; full list of SMADs targets in Supplementary Data **3d**)  Supplementary Data 3
Genes (510): H1-3, PIAS3, RAB6B, CKAP4, SPATA4, TRH, JAM2, CD300E, GATA1, TP53, LBH, SLC25A45, SPEN, UNK, MCM3, CMKLR2, MS4A1, ZGPAT, TMEM270, SIX1, SPATS1, ZBTB45, BAX, GLS2, GNAS, EIF4A1, RPGRIP1, EFNB3, BCLAF1, COX8A, NOL3, CC2D1A, TRIM38, HPGD, GCSH, TMEM37, ARPP19, SLC71A1, UNC13D, B3GNT7, DLC1, APOE, LEP, TBC1D25, ESRRB, HSP90AB1, KIT, GTF2I, H4C6, ITGA9, PYCR1, PDGFC, NONO, ANKFN1, VPREB1, RCC1, F2RL1, F2R, PTMA, DNAH2, NTN1, RPS6KC1, HTR5A, CCDC102A, CHIC2, H2AC15, IMMP2L, LYRM1, CERS6, LRRC34, DGKE, PHF21A, PSMB3, PSEN1, TMEM154, RMND5B, SIRT7, ACTRT3, IL6ST, MYCN, ATP1B1, BTN2A2, PTCRA, NCOR1, MRPL39, INA, FBXO15, APOC1, PAXIP1, SRL, SMAD7, ELAVL4, MBTPS2, ZFP37, MTHFD1L, DAPK3, PLSCR1, H1-1, HSP90AA1, UBE2Z, USO1, HAP1, TWF2, IFITM5, KIF5B, ADRB3, HS6ST1, SAT2, TCEA1, ACSL1, SYNCRIP, KLHDC3, PRSS16, DUOXA1, FKBP4, BACH1, TRIM71, INSM1, RAB14, EHF, PPP1R11, DOCK7, CHKA, MEA1, SULF2, HEXB, SPC24, TLNRD1, PEX6, MICAL1, SPP1, ZIC3, KLF2, RRN3, KIF21A, GSN, GAN, PPP2R2D, RRAGD, PON2, TEC, H4C4, HRH2, UBA5, ATP9A, MLLT6, CD38, ZMIZ2, STMN1, FAM3D, CCNT2, PITPNM3, PIGZ, MKRN1, TNFSF12-TNFSF13, ANKRD6, SMAD1, ALDH1B1, BFSP2, MTMR12, ESYT1, ZNF296, LRRC2, CDC42EP3, AGTRAP, GPX4, SGK1, H4C8, CBFA2T2, FXYD6, LRRC52, COL14A1, PML, SLC9A9, E2F2, PKD2, H4C9, EEF1B2, RAPGEF1, MRPL51, RUVBL2, REL, PIK3R5, SLC41A3, DNA2, PHC1, FNBP1, CRMP1, TRNAU1AP, RBM14, CSNK1E, S1PR2, TSC1, XPNPEP2, MYBL2, TIGD2, KLF9, ANKRD35, REEP3, ARRDC2, FBLIM1, TBC1D13, H2BC3, PIGB, MIP, CRIPTO, ASPSCR1, H2AC4, ADIPOQ, BCAS2, ZFP36L1, HAS2, ITPKA, WRAP53, CGNL1, HOXB13, ZFP57, CCDC87, IFITM1, B3GNT2, NFKBIA, APLN, HNRNPR, PROM1, MBD3, ENPP3, OAZ3, MCL1, RIC8B, NECTIN2, RPL7L1, MND1, JARID2, RAB25, ARHGEF18, SLC17A2, TMEM108, SLC2A1, FHOD1, LIME1, IFITM2, MAFG, TCF3, H3C1, PSORS1C2, POU4F2, SLC12A4, PPM1F, PAQR8, IL17RB, SLC2A3, KDM3B, ZDHHC18, ARSA, GLI2, SLAIN2, ADNP, H3C8, ALG6, FBXL8, KLF13, SLC20A1, GJC1, MREG, ZFP1, ZFHX2, MACROH2A2, FKBP10, ICAM5, EPS8, SCHIP1, NUDT4, PHOX2B, POLR1F, LRP10, ATG4C, MEOX1, GRHL3, COBL, ROCK2, TRIM28, F2RL2, FGFR2, EFHD1, THBS2, TRIP12, FBXO5, TUBA1C, PCYT2, CASQ2, ZC3H11A, AEBP2, GPA33, SSR2, GOT1L1, PAWR, OSBPL10, MB, TCP11L2, H4C3, FUBP3, LEMD1, GSX2, SLC39A14, HPCA, RPL41, POLR1H, EEF2, RBPJ, BARX2, GALK1, EGR1, SALL4, SLC31A2, ANP32A, H3-3B, HNRNPAB, TEAD1, SMAD6, CDKN1B, ANO10, UPP1, MRPL47, PPP1R21, CSAD, ZBTB37, CLCN6, PLEKHG6, TAF5, SLC25A4, NMS, SLC15A1, MPDU1, DDIT4, H2BC12, H4C12, CEL, INO80, KRTAP13-1, DCUN1D3, TSPYL1, DOK4, PSMB10, GPR19, MRPL9, GEMIN7, ZNF638, TOP3B, DNMT1, LRRN2, BBS1, CHEK2, CSRP1, SENP3, UBB, H1-5, RUNX1T1, AP3S1, LEF1, QKI, THTPA, ATP11B, KIAA1217, TUBA1A, GLOD5, CDT1, H1-6, TOMM40, SHANK3, ACP6, CD2BP2, H2BC11, SOCS3, H3C11, SLC7A7, SHE, MORC1, SYT9, PTCH2, DRC5, PUS1, CDSN, CTRL, GADD45G, DUS2, MTDH, TRIM47, ENDOG, ADGRG5, GTF3C3, ICAM1, NODAL, MSH6, RNF166, WASF2, ULK1, TXNIP, KDM1A, PLEKHG4, LIFR, ASCC1, ARHGEF2, ITFG2, RCOR2, NKX6-1, MAP4K4, ZDHHC12, DDC, PECAM1, MMP9, SCN5A, PORCN, SETD1B, CLDN4, PSMD12, NUCKS1, CENPL, H2AC12, CLDN3, HSF4, H3C3, ADAMTS14, CCDC124, SAMD7, RIF1, SPAG6, H4C2, KIFC3, ZNF280B, FREM2, XRCC1, GTF3C5, MED23, ITPRID1, TXNDC17, EIF4EBP1, TUBB2A, ANKRD34A, TXNL4A, CDC25C, YARS1, CELF3, CHD1, FSCN1, SOX2, CD68, PAK4, OTX2, G3BP2, SCYL1, ADAM23, PAQR7, CSPG5, UTF1, SEPTIN1, NR5A2, DIDO1, PTCH1, TBX3, GJA1, CLDN1, GRM4, ACTR2, MYL6B, ZBED4, GMEB2, UBXN2A, F13B, LCAT, TMEM131, POU5F1, DSE, EIF4A2, TRIM60, GLUD1, ALKBH4, ZNF219, TMEM81, ID3, NXPH3, ARL15, KHDRBS1, RBBP5, ZMAT5, MAPK9, MNAT1, BTBD9, MMP20, ENC1, FGF17, KLC4, ICAM4, TMEFF1, CHKB, TSPAN14, ORC5, IFNAR2, PPP6C, RBSN, TPD52, RBMX, PPIA, SLC25A16, EP400, SLC25A5, H1-2, NDUFAF1, UQCR11, RHOF, A3GALT2

Column: 41467_2019_11551_MOESM6_ESM.xlsx-d-Unnamed_1
Caption: of any SMAD (i.e., considering SMAD1/2/3/4; full list of SMADs targets in Supplementary Data **3d**)  Supplementary Data 3
Genes (1713): PBLD, CLDN4, SUCLA2, FOLR3, PALD1, PSPC1, SAAL1, MIA2, DENR, POLR2J3, GRAP, TUBB2A, HEATR1, COL18A1, FAU, EIF4H, ALCAM, TNFAIP8, RPLP2, TGIF1, ALG2, MAN1B1, PPP1R12B, UTRN, ZBED2, HNRNPU, IL7R, FUBP1, BTBD10, RNF146, LAMC1, KRT15, GIMAP4, TRIM56, RGPD6, PIM1, TRIM32, HMGB4, RHBDD1, SCD, MAP1B, LPXN, LDHAL6A, ARHGAP32, RMND1, ARHGAP22, ATG9B, CXCL6, KRT17, INTS7, ARID2, LRIG3, RCC1L, E2F8, MYORG, HSP90AB1, TRIM34, EIF3J, ITGAV, TNK2, IL18, CLDN1, CDC14B, PPA1, RCSD1, LAT2, APOBEC3C, ARHGAP21, BICD1, PNMA1, PPP1R15A, EDAR, ACAA2, MCU, CLCN6, MMP10, TSPAN4, C2CD4A, NAV2, CFAP263, MPZL2, ACTN1, RIN3, EDN1, UBE2R2, ALX4, EIF1B, EXOC3L2, PTPRS, CCNL1, GAS6, ISY1, RANBP2, CASZ1, EFNA1, STON2, OVOL1, CDC14C, PFN1, SLC25A28, TRIM26, PCDHGA8, ST7, UGT1A8, TXN, GRHL3, CNN2, TFAP2A, JUP, POMT2, DGCR6, STRC, KLC3, CYP27C1, ENC1, BTG2, PAFAH1B2, HABP4, CDR2L, SEC14L2, PISD, TRAK1, RAD9A, AGAP3, KLC1, ATP1B3, UGT1A7, KMT5C, WSB1, ZNF592, SERPINB8, RASA2, MEX3B, PTMA, STRN, ARHGDIB, ATG16L1, NADK, H2AJ, PLXNA2, COQ2, ANKMY1, PCK2, USP20, KBTBD2, SMPD1, SLC7A5, MBNL2, THADA, ANKRD49, VPS37C, S100P, ST6GALNAC4, PCDHGA9, KIR2DS5, SIN3A, SNCG, TUBB, HOXC4, PKM, ALKBH5, ZNG1A, GUK1, PERP, CNIH1, PRDM10, UGT1A1, LDHC, SSBP3, KRT14, AHNAK, MDC1, KDM5B, H3C12, INPP5A, ZBTB1, HOXA2, GOLM2, TNFSF15, SLC7A1, RMI1, FAS, LRP1, SKAP2, CDC42EP3, RHEB, DCST2, UBC, HSPB1, EPB41L4A, H2AC7, STX1A, SMARCD3, PRKN, AMOTL1, CAPS2, CCN1, CSRNP1, PCDHGB1, FOXO3, ZWILCH, TBX19, UAP1, RNF103, ZBED5, NPTN, MAP3K14, PRKAG2, RXRB, PDLIM2, FAT2, ZMYND8, SLC25A24, FKBP2, SFN, FCHO2, RCC2, CD36, PTPN21, RBKS, FAM53B, KLK6, DENND4A, MEF2A, FOXQ1, RAP2A, DGKD, ADPRHL1, SPRED1, BCAR3, RRP15, ARK2C, IRX5, TMED8, H4C15, MORF4L1, LTBP2, RPS27L, MARCHF7, CCDC88B, MYH9, STARD4, GNG12, FANK1, GADD45B, HNRNPUL1, TRIM8, PCDHGB3, TMEM80, KRT71, CDK3, TNFRSF10B, MRPL2, BRMS1L, MBNL1, CYFIP2, THOC6, PTBP3, S100PBP, KMT2C, HNRNPK, DSC2, RASA4, PLCXD2, APOO, UACA, TRUB2, TSC22D1, SRSF3, NUP88, TAX1BP3, TTC7A, SMN2, MCL1, MTHFS, WEE1, RP1L1, EHF, QKI, PDCD6, KPNA4, WASF2, PLEC, ADK, GPNMB, MELTF, NGF, BCAT1, TRIM6-TRIM34, VPS37B, LIF, KAT6A, OLFML2A, VWCE, DTL, SOCS6, KRT8, HIC2, CTSV, MOB3B, PML, SMIM3, SH3RF1, TBL2, XDH, EFNA5, PUS10, ADAMTS6, CGN, HNRNPH3, SPIN1, PDE4D, PLS3, IL1R2, KIAA0040, ANXA2, LAD1, GSS, TOB1, KIR2DS4, ITGA3, NBPF15, THBS1, ARHGEF3, CTBS, MAP3K9, DSG2, ITPRIP, EPN2, ARID4A, FADS1, LNPEP, TMEM270, PLOD2, FOXA1, KRT79, CDV3, SQOR, FNTB, NHLRC2, ANXA3, FRMD8, CDCA7L, ARHGAP6, MAP2K3, XRCC2, ETFA, UST, PLB1, SLC7A8, RTTN, BNC1, SLC39A9, DDAH1, KRT6C, SLC12A8, PSCA, BMS1, SEPTIN9, IL24, NPSA, BMP2K, TPD52, ZNF367, RGS3, ASB10, CLIP1, SUN1, DSG3, HCFC1R1, TGFBI, DIDO1, KANK1, SETD6, RGS12, CPOX, ORMDL3, REEP5, SGCZ, PTPRK, MNT, SULT1A4, PHIP, S100A2, UFD1, SWAP70, SLC4A2, DNAJC3, RBMS3, SCYL3, MBOAT2, FGD2, DSTN, CATSPER2, IFT122, ELL2, RNF169, TMEM170A, GTF2IRD1, CCN2, MPZL1, RIMBP3C, LAMA5, STX10, PHLPP1, BCL10, SOAT1, GRHL2, ERH, NPM3, CAVIN3, HOXA10, PCDHGC5, TIPARP, ITSN2, SACK1A, PLAU, MBTD1, APP, MYL10, F2, PHF13, H2BC11, ITGA2, AKAP13, NANP, CREB3, UBQLN1, TLCD1, CAPN15, ANO1, CCNB2, EHD1, B3GNT5, OPN3, ATF3, TLNRD1, ST3GAL5, RHOJ, HMCN2, TOR1AIP1, HOMER1, CEP95, SPATA12, GSPT1, ZNF165, ABCC11, ABHD11, ERRFI1, FOXC1, SOX12, AP4B1, LAPTM5, TBC1D13, ACADSB, SPAG9, CLCN3, IFRD1, CLDN14, COTL1, WDR37, RDH13, MRPS18B, LSM8, H2AC8, AHR, MOB4, PTGFRN, LAMC2, CXXC5, PDAP1, ZNF341, ADRM1, NOTCH2, WNT2B, ATP6V1D, GDI2, SFXN4, KIR2DS1, TUT1, ANO8, CDH13, HMGN2, PRRT2, ALDH3A1, PCDHGB5, P2RY14, KIR3DL1, ZW10, RFK, SMYD2, IVNS1ABP, HELZ, MYH11, TIMM10, SLC20A1, BUD31, TRAM1, BABAM2, FAM107B, NDFIP1, LRATD2, SPATA1, RAB40C, SERPINB7, ILF2, SRSF7, PSMB7, ZNFX1, RTN4, ADAM19, KLRC1, SRI, TAGLN2, CELF5, CALM3, ADGRG1, KCNJ15, PRNP, CAP1, RIN2, UBE2D1, LTBP3, HOXA9, POLD4, SNX16, MAP3K4, RNH1, RPL4, SULF2, SLC35F2, CNOT1, YARS1, FAT4, ZBP1, DIP2C, MED28, CAV1, DHFR2, USPL1, OGFRL1, MDM2, PPP1R13L, CDC42BPG, YOD1, LILRB1, ASB2, OIP5, PCDHGA6, AGGF1, CHMP4B, FNBP1, TMBIM1, COX8C, TAX1BP1, PPP2R2D, RANGAP1, AP4E1, KRT6B, DYRK1A, ARTN, BRD2, SHC3, CCDC50, H2AC18, USP3, FLOT1, ANGPTL4, DAPP1, IVL, MGST3, SYNPO, SDK1, WDR31, KDM3A, SERPINE1, SLC26A5, PLEKHA4, BRIX1, SPECC1, PPIP5K2, ASH2L, FST, CDKN1A, WBP4, SLC16A1, EGFR, H2BC13, NBPF12, CHD3, CD109, MMRN2, CLTC, ABCA5, AJUBA, CCDC121, SBDS, NUP62, BBC3, ARRDC1, DUSP6, CAPNS1, BCL7B, PPM1J, TJP2, HIBCH, RIMBP3, TBC1D15, MYLK, NR1D1, MRE11, QTRT2, HOXC8, IKBKG, MMP13, CEMIP, RPAIN, HSPBAP1, SGPL1, STAM2, PRKCH, RPL3, TALDO1, SREK1IP1, MEAK7, SERPINB2, EXT1, UGT1A10, TTBK2, RASEF, GLRX2, LPAR5, MESD, LEO1, PCBP1, SMAD3, CSNK1G3, EMC6, NT5E, ATP2C1, SNAP23, DSE, RELT, TMEM87A, PFKFB2, BIRC3, EXTL2, ZSCAN25, SYTL2, PCDHGA2, CTDSPL2, SMAD2, HEATR4, DHX32, SLC25A45, PARP4, SREBF1, TECR, SLC31A2, IDI1, DCLRE1B, ITGB8, SRY, AEN, UHRF1, TNPO1, TRDMT1, CCDC88A, HOXA11, TRAF3IP2, ATP6V1E1, RNPEPL1, LUZP2, MARF1, RBM25, TACSTD2, DEDD, FSTL3, KRT74, PRKAB2, ST6GAL2, ST3GAL4, GPAT3, UGT1A5, GTPBP3, DDIT4, GIMAP5, VPS18, PUM1, COQ4, CTPS1, HS3ST2, NFE2L1, SLC39A13, CKMT1B, NUP37, ATG16L2, EIF4A2, AZIN1, RHCG, ZNG1E, ARHGAP12, SYNE2, PTS, PSEN1, ABCC1, C1QBP, RAPGEF1, LOXL4, CTNNB1, TUBB2B, KRT6A, MYO15A, BLCAP, NHS, GADD45A, LIN54, SPTB, IRF2BP2, CIPC, EGR2, BHLHE41, MAGI1, HOXD11, MICALL2, UBL3, PRKRIP1, RFC2, NFKB1, LYPD1, MLLT10, DENND2B, NEBL, RYK, IGFBP3, MFN2, PNPLA2, SUMO2, NDE1, AVEN, HLA-E, ACTR5, GNA11, WDR89, ADGRG6, RDX, SMG1, HNRNPH1, NXT1, DNTTIP2, SAMSN1, TMEM87B, TRAF7, AP1S2, CHST6, CTNNAL1, TBC1D2, DCAF11, GDE1, TES, CHD9, PCDHGC4, TUT4, HOXA7, VDAC2, MITF, SFT2D2, RNF212, CDC45, SERPIND1, LRRC37B, ZNF462, COL4A1, SNRPE, GLS, MRPL49, FOSL2, EIF3A, CALD1, GANC, AMELX, ARRB2, TOP2B, MTFP1, METTL17, ARL14, CAPN3, LRRC57, APOBEC3D, SLC33A1, RABGAP1, RAD18, CEP350, HDGF, CLCF1, KLF4, SHLD2, ADM, ENAH, SALL4, CIRBP, DCLRE1A, SLC6A15, BFSP1, LILRB4, MAL2, EGLN1, DUSP10, VIM, KCNK15, TUFT1, BAZ1B, SLC7A6, GIMAP7, KRT33A, ANKRD28, KRT72, CIZ1, CREB1, CCDC14, AFDN, RPL37, TMOD3, PTHLH, DNAJC18, PTGES, COQ8B, BAIAP2, MMP9, ANLN, KRT76, AMOTL2, PTK2, CHML, DDX39A, AFAP1L2, TMEM95, DTNB, GIMAP8, HOXC6, KIFC3, GIN1, CTPS2, SIGLEC11, CDK5, PKP1, MVP, FAF2, MS4A6E, ARID1B, FUNDC2, GNA15, DHRS3, PPP3CA, BOLA2, NPC1L1, ZNRF2, SPRED2, KRT13, CLSTN1, DLG4, KLRC2, PIWIL1, AIFM1, MAPK8, CAST, PTPRU, DSG4, PITPNM2, ELK4, PC, COBLL1, PAFAH1B1, XIAP, MAGI3, NUCKS1, KCNN4, VPS37D, NCEH1, KPNA1, TFAP2C, RABL2B, POLE3, CLDN6, MALT1, ACAD9, EZR, GTF2E2, AFG2B, PRDX1, SLC30A7, SFSWAP, ZDHHC3, NUB1, HSDL2, TUBA1C, BCR, MXRA7, KRT16, SMURF2, FCHSD2, ABLIM1, TBC1D17, DAB2IP, ZNF33A, SUFU, KRT19, FUBP3, MZT2B, SETBP1, SERINC2, SLC12A3, TINAGL1, TRAPPC3, S1PR4, LILRA1, CREB5, MASTL, LRFN4, PLA2G2E, SOST, SNAI2, POLR1D, H2BC14, FRK, PAN3, TFPI2, GLUD2, TBL1XR1, RHOC, TLCD3A, RWDD1, VCL, METTL27, LRRC51, CYP2B6, TYW1, ANTXR2, SPDYE1, TMTC3, ADGRF1, DENND3, DRAP1, F11R, TSPAN5, MTHFR, CCPG1, CBL, ZNF143, ACOT2, PLEKHH2, LGALS3, NTN1, PPIP5K1, SCRN1, MICALL1, SIRPB2, RHOBTB3, RASGRF1, SMAD7, ULBP3, ACADVL, MKKS, IL33R, PAK6, RAD1, PLEK2, GSG1, OSBPL3, ACTR1A, ATG12, SH3PXD2A, SKIL, H3-3B, PARP1, RIN1, F3, F8, IER5, KRT5, NUDCD3, IL4I1, KLF7, SAV1, CRYBG2, DHRS12, ATXN1, PALM2AKAP2, RBPJ, WDR81, ARID5A, PXN, YARS2, FHOD1, SLC36A2, DSP, DNAJB2, FBXO32, PCDHGA11, EMP1, GABPB2, ARHGEF5, HOXA6, FAM20A, IRAG2, MED19, NUP42, HOXC5, MOAP1, GCLM, TCF4, CRYGN, TSKU, NSUN5, RARRES2, TMEFF1, SERTAD4, DIS3L, SARAF, SLC47A2, F2RL1, MYO5B, ACTR3B, MBOAT1, PLEKHA8, MAPRE2, EREG, GTF2IRD2B, VPS35, NIBAN2, B3GALNT2, PMEPA1, PPP2R5C, FAP, ARHGEF18, VCPIP1, DDX5, MAPK6, EGFL8, TOR3A, TJP1, ACYP1, BTG1, CPSF6, ITGBL1, KRT37, PTGER1, OGT, CD151, GSN, DCUN1D2, GIMAP2, SEC61B, BMF, ACP3, MAML2, SPTLC2, GPD2, TNFRSF1A, NBPF9, WDFY3, GIMAP6, STOM, EIF4G2, GLI2, KLRC3, BACH1, SUSD1, RABEP1, SPTBN1, FURIN, SNX5, ADGRF4, ANKRD7, EPS8L1, CRACR2B, EED, GPR39, TGFA, ELK3, ARNT2, MARK3, KIAA0513, TNFSF18, SIK2, H2BC3, TMPRSS4, YWHAZ, KCNG3, KRT80, NME7, SLC35E2B, MYOF, IL4R, GATA3, NEK8, CD44, CLTRN, CCP110, NCLN, PPP1R3D, PCDHGB7, NAIP, HOXA3, AGPS, RCC1, HOXA5, CBX3, ZFP36L1, DIRAS3, MCUB, ZNHIT2, IL1A, MS4A14, KCNH2, FYB1, HECTD1, SLX1B, YY1, SERPINB5, H2AC17, IRX4, OSTF1, CSTF2T, THAP9, CERK, GKN1, INA, PACSIN3, RHOD, SLC38A2, EPS8, RNF168, ZNF608, SPTLC3, KRTAP4-11, ECH1, REPIN1, POLG, CASP9, XRCC3, CWC27, OR7C1, STK10, ADAM9, MATR3, UGT1A9, ANKRD10, PGLS, SMC2, ID3, LRRC8A, REV3L, POLR1G, G3BP1, BLOC1S2, CAMK1G, ECE2, TMUB1, MDFI, IFNK, JARID2, RHOU, NME1, P2RY2, KCNK1, MT2A, CCL2, HCAR3, KIR2DS3, TRIM6, ZNF335, CEMIP2, TTC23, PSMC2, LGALS8, FZR1, DST, ANXA8L1, NID2, SH2D3A, SERPINB13, YAP1, PCDHGA3, TSC22D2, COL12A1, HSPA5, AKT1S1, TBX3, PCDHGB4, LMO4, SEMA3C, DDA1, HIP1R, MAP3K8, RPL24, GLIPR1L1, PIK3C2B, KLF6, ATOSA, UCHL5, GNB5, MARVELD1, OSBPL1A, ABCF2, PDE4DIP, DNAJC2, MIB1, DEAF1, SESTD1, CASP1, VPS13C, BSPRY, SMAD1, GTF2I, DNAJC16, UGT1A6, TM2D2, CUEDC1, ABCF1, EIF4E, TMX2, WDR86, ALG3, KLF10, ARSB, UNC79, KRT78, PDE10A, SLC3A2, CLDN7, SDR16C5, SPON2, TRA2B, ARRDC4, FZD9, MYH13, ZFAND5, HSP90AA1, MARCHF10, RAB27B, ITGB1, CBX6, CPNE2, URB2, CTNND1, XKR7, CAP2, CNTNAP3, WDR18, LRRC28, CSMD2, IWS1, SERTAD2, KBTBD6, AKR1C1, SAT1, GOLGA6B, NR4A3, WNT9A, DNM1L, VOPP1, COL17A1, MIPOL1, GARIN2, DENND1B, EXT2, RARB, TNFRSF12A, POLR3E, CHRNA9, STYX, JUNB, ABHD2, PLD1, CLK4, S100A10, KLF3, CHD1, PAWR, INSIG2, CDC6, AVPI1, VPS36, HOXA4, ABL1, SCNN1A, IL1RN, FADD, TRIM55, KRT9, KRT7, TLN1, ZNF362, GALNT11, POGZ, ESRP2, TSPAN18, CLIP2, KLRD1, PKP2, RABGAP1L, RHOF, PCDHGA5, UBE2Q2, PCDHGA1, RTKN2, METAP2, MYO1G, SAMD9, ORC6, FHL2, SMURF1, SVIL, ARID3B, ALKBH4, FRMD6, PTP4A1, ZBTB25, RAB38, AGR2, UGT1A4, LRCH1, DDC, AP3S1, GPN1, HNRNPA2B1, STARD13, CRIM1, DMTF1, UBALD1, GATA2, TUBA1A, NQO2, CREG2, KDSR, SLC9D1, H2AX, HTR1D, NEDD4, PCDH1, CD59, SERF1A, HOXC9, GAD1, PCDHGA10, CALHM3, STX6, RING1, TPM4, LRP11, THBD, DOCK5, RASAL2, NRL, TRIM50, LIMA1, NIT2, GTF2A1, NME2, CHCHD7, CFAP45, PRSS23, TTL, TEX12, MTMR1, PHLDB2, RBBP5, NET1, ARHGEF10, RASSF5, H2BC12, NSFL1C, NEK6, EID3, CRABP2, ATAD2, KCTD3, THRA, HSPB8, PHLDA2, ENO3, EPHA2, CEP57, RIPK4, ZNF703, MC1R, GNG5, FOSL1, RABL2A, NAA40, PRRT1, SHTN1, PLAG1, SLC49A4, SMG7, NAA50, SNX7, NDST1, ANXA4, SERTAD3, SYK, ELN, CNOT12, FGF1, KIAA0753, MTMR11, TSPAN15, YME1L1, ANKS6, NUSAP1, CLDN3, NEDD4L, NCOA7, ABR, DLGAP1, CXCR5, PRR15, GIP, SH2D4A, FADS2, CFLAR, COPS8, TCEA1, BAIAP2L1, ANKRD2, PARP8, GPR87, PTPRB, NPC1, TLE1, MTUS1, SLC1A3, RNF152, ARL4A, VSNL1, SPINK1, ACOX1, MAFK, GPRC5A, PCDHGA4, SUSD6, IL6R, DKK3, ELP1, ATOH7, PMVK, PRDX6, GOLIM4, SLC9A1, CAMKK1, PCDHGA12, OSBPL7, PPP2R5A, EDIL3, DENND2C, CIMAP1C, ATP6V1A, LIMK2, SIGIRR, RNF11, LIMCH1, SLC35D1, STK40, PALS1, UPK1B, CYP26B1, CORO1C, TPRA1, SMPD4, LIMK1, H2AZ2, MYC, SOS2, TXNRD1, RIOK3, KIR2DL5B, SUPT16H, GTF3C5, JMJD1C, SH3RF2, CHPF2, KANK4, OLR1, DPP8, GLRX3, TPM3, JPT1, PMAIP1, TNC, LDHA, ZNF365, ABCB8, AKR1C2, CTSB, GPC1, SMAD6, MCFD2, BCL2L11, MYO10, EIF1, LRRC61, PRSS22, IL38, RAPH1, NUDT18, ID1, SAMD1, BLZF1, PCDHGB2, GTF2H2, DEPDC7, TAAR1, PLA2G6, H3-7, REV1, GREB1, FKBP1A, GSTZ1, DUSP14, ALOXE3, RIMBP3B, RDH11, PEX13, ZFP91, NUMA1, NOS3, NDUFB2, TRIM25, IFNGR1, ARHGAP11A, NFX1, HSPE1, LAMB3, IER3, SMOX, BMPR2, GBA1, TMEM45B, PLP2, CELA3B, XRRA1, POLR2J, RUNX1, CDCA4, PLEKHF1, CRY1, TBK1, SLC19A2, TMED10, WWTR1, ZNF148, AFG3L2, B3GNT3, FASTK, GPR21, BUD23, POC1B, NEGR1, ZNF775, UPP1, RNF144B, IRF6, CDYL, IGF1R, ERAP1, CCDC191, TMPRSS11D, GABARAPL1, DNAJC30, ANXA1, DACT1, BHLHE40, BBOX1, RDH16, MBD4, CHRM5, MS4A7, ABCB6, ACAP1, CDK11B, UGT1A3, ANKRD1, ATG13, LGALS9, GTF2H1, TUBB6, EPB42, TYRO3, FAM76B, HSPA4L, PSMD14, ETS2, AQP3, VPS13B, ADRA1B, NDFIP2, LSM10, TIAM2, PCDHGA7, DNAJC9, PLEKHA1, CYP2A13, CYP2E1, NAMPT, VTI1B, SLC4A11, AGTPBP1, NFIL3, ALDH4A1, HES1, GSDME, HBEGF, PDLIM1, PRRG4, FBXL18, ETS1, SLC8A1, PRSS54, GALNTL5, OSGIN2, LYPD3, CMIP, PCDHGB6, LNX2, ANXA11, RCBTB1, PIP5K1A, NOCT, CLU, GIMAP1, CTSZ, NFKBIA, FGD3, RAP2B, CPA4, ARFGAP3, RAB4A, ZNF326, IKZF5, EIF2S1, ASB5, KLC4, TMEM176A, ABL2, PICALM, ZC3H12A, SGMS1, BCL9L, TADA1, ASCL2, COL7A1, CDK18, ZDHHC5, SPCS2, FAR1, DNAH5, TM4SF1, NSUN3, CAND1, MAZ, SLC37A2, PHF19, RO60, KCTD1, COP1, TGIF2, EEF2KMT, NLRP1, SIAH2, CD55, NDRG1, ACTB, MAX, ZBTB6, YWHAQ, KMT5B, PRR3, ZBTB26, HERPUD2, BTBD7, PURB, RSPRY1, IDE, QSOX1, NMD3, HERC4, TMEM107, PPM1A, WWC1, PHF21A, TGFB2, TGM2, ZC3H7A, TAF5L, PTPRF, MCF2L2, STK17A, GSE1, ITPKC, MET, ZNF408, FEM1B, CALCR, BAZ2B, ASIC3, ARID1A, PHLDB1, NAB2, KYNU, SLC25A12, TMEM176B, SLC50A1
